Paper: PMC12721125 (part 102 of 164)
Source: Rummagene, which extracts columns of genes from supplementary tables. Genes are given as human symbols even where the study used another organism, and not in the table's order.

Column: peerj-13-20467-s006.xlsx-c5_go_v2023_2_Hs_symbols-Unnamed_369
Genes (468): PLAU, ZSWIM2, OSBPL7, COL1A1, NDUFS3, GRN, ERAP2, EXTL3, PALM3, MIA3, DAPK2, RTN4R, IL2RB, DGKE, NPC1L1, NEK9, CBS, SHANK3, DEPDC5, LARS1, PDE3B, SLC2A5, MT1G, DIABLO, IKBKE, DUSP19, RASGRF2, HPS4, MME, GLRB, KCNJ8, NUCLEOLIN, RAET1G, OTOP3, TICAM1, UPF3A, RXRA, MYH3, TGM2, PRKAA2, COMP, GMNN, H1-1, LPAR1, PARP10, TRIM37, FOXC1, SLC4A11, KCNIP1, DDR2, LRRK2, LHX6, UNC5C, TRAF1, FBXL2, LRFN5, VCAM1, FN1, PRICKLE4, INSIG1, KLK3, TMC8, RPUSD4, HIPK2, MAP1A, IL7, PKMYT1, RFT1, MMP7, ELF1, SERPINA12, FAM107A, GMCL1, GPR61, SNX1, DCAF16, PDZD2, GLMN, ILK, MAPK1, RNF19B, HEY1, SRP14, MBD4, NONO, SHROOM3, IL13RA2, SUN5, CYFIP2, SMAD7, PSRC1, ESRP2, RANGAP1, TMEM38B, RGS3, TNFRSF4, KIF19, KATNB1, RARA, TEAD4, TBXA2R, RELL2, DAPK1, PRX, DYRK3, ITM2A, DDX5, OR5B3, FOXC2, IGFBP5, PEX14, GRIN2C, NTHL1, CUX2, HSD11B2, EDN1, RYK, PPARG, GJE1, CSK, MAP3K7, MUL1, GPRC5B, NEK11, KDM2B, THG1L, HYAL1, GAS6, IRX5, MINAR1, ZCCHC3, IFNG, PRKD2, DBNL, DHH, TPI1, GDNF, GPC1, USH1C, PRKCE, VPS52, IER3, INHA, DUSP22, SIN3B, SH3BP1, RAD54B, SLC4A10, KLRD1, PGRMC2, EXOC3, SLC5A8, SLC16A2, OR5V1, PRDX2, XBP1, LCE1E, NTRK1, MAPK7, SOCS2, TWF2, SPATA22, CXCL2, FOXP1, KAT5, SENP1, DPP4, PRKCZ, EIF4G2, RNF19A, H2AL3, GNAS, IRF3, SEMA6B, LHX1, HLA-DPB1, TCL1A, CHST12, USP8, GADD45A, SPEG, FAF1, ZC3H12A, H2AZ1, MMP16, GPR161, PTPRR, OR11H12, PRKX, OR6K3, MLYCD, RING1, IREB2, TCF7, HABP4, DCTN5, TYSND1, NR2C2, EPGN, KYAT1, RAPGEF3, HLA-DQB2, DENND4C, NIPBL, RASA1, GFRA2, PIAS2, FA2H, PMPCA, CYP2A7, PHPT1, GRIA1, NUP155, CREB3, PIWIL4, EPO, CPLANE2, SLC30A1, CLU, MEI4, SULT1E1, DLG5, IFI35, COX8A, DMAC1, KLHL12, OR11H6, TSC2, OTC, NEK1, TSKU, IRF4, PDCD6, EFNA1, PATL1, SMARCE1, KIFC3, TRMT2B, ELANE, MAN1A2, LRRC8A, RBL1, EIF5AL1, SPIDR, NIBAN2, ZBTB1, FUCA2, KIAA1586, SLC9A1, SEMA6D, PCID2, MYL11, SHROOM2, HSPB1, FGF10, PDK1, PBX2, TUB, ENSA, OR5H15, FSD1, PWWP3A, TNFRSF18, PTGER4, IFFO2, TGFB3, MLXIPL, TRMT112, SIRT1, MRPL34, IL12A, KCNQ2, CRYAB, MCF2, TRIB1, SLC39A14, PHLDA3, PHF19, GATA2, STK36, RHOA, PTK2, DDX54, STX3, SF1, SMC3, TMC2, IST1, HOXB13, OR51B4, MYO9A, JPH3, NR0B1, PINK1, DPF3, GBP1, PSEN1, P4HB, IRGM, NALF2, KCNJ2, NPPA, MAP3K1, CHMP5, SPTB, PTCH1, SRC, STX1B, TRAF6, CTSO, DUOX2, SEC61A1, RIPK2, SGCD, SCN9A, TMSB4X, GRIN3B, OXCT2, GABRB1, MEN1, CMKLR2, RAD52, FAIM, IL6, NCAPD3, MTSS1, HGF, SEC24A, SCAMP3, HSP90B1, JARID2, TP53, DOC2B, MTPAP, SOX15, MARK1, CTCFL, TLR8, GSPT1, LIMK2, DDIT3, FCGR3A, ITGA8, NPY1R, MAD2L2, NME5, KRT76, SERPINF1, HOOK3, PYCARD, HBA1, P2RX1, IL21, SPP1, TNKS, PLEKHG4B, UCP2, RASA3, OVCH1, CST9L, IFNA14, PDCD4, SOX18, DNAJC5, SYNGR4, JAGN1, LAMA2, FBN2, RAB8A, CSNK1A1, MIF, KRT7, NOTCH1, NOS3, TOP2B, WHR1, RAB5B, IL7R, TARDBP, TRPM4, GRIN3A, DLEC1, PLEC, HRG, GRAP, IDO1, GABRR3, CXCL3, ZSWIM8, SCN4B, IL2, SMARCA4, SYN1, PCDH12, NR1H3, LRRK1, RNF166, MTMR2, MTF2, TFRC, HTT, NT5C3A, FUNDC2, ITGA2, OTOP1, DRD1, TBC1D30, DHCR24, SRD5A1, RNF13, HOXA9, IFT172, EIF4EBP2, SNX6, HSD3B1, RPS19, LEF1, FHOD3, HAUS7, LDHAL6B, NRCAM, EVPL, GNAT2, PUM1, PTH1R, FZD1, CSPG5, PAX8, GJD2, MKNK2, GATA5, MMP12, E2F2, TACSTD2, NTSR1, IL17RC, ZNF385A, FZD9, JUNB, EZR, PGM1, RTEL1, FGR, SRF, PTPRM, WNT7B, EBI3, WWTR1, SOS2, RAMP3, EDNRA, MAP2K3, FAHD1, RNASE3, MAPT, GHR, SLC17A3, PDE5A, FOXM1, USP14, FZD10, UGGT2, CYTH4, NKX2-6, RAB3A, RRM1, SMC5, SERPINB8

Column: peerj-13-20467-s006.xlsx-c5_go_v2023_2_Hs_symbols-Unnamed_370
Genes (465): IFNK, GPS2, TLDC2, IL2RG, MRPL35, SEMA7A, ERCC2, IFNA16, STK11, SRP54, FIS1, KCNQ3, RASAL2, CTDSPL2, XK, HPGD, RAB7A, RNF213, KLHL13, MMUT, IL23A, TYW2, RUVBL1, HINFP, PRKCZ, RB1CC1, GRK1, TRIM38, LRRTM1, SCAMP4, CHMP6, RASIP1, KCNA5, RAC3, IL17A, GJD3, KCNJ3, NUP54, GFRA1, MAN1C1, IER3IP1, HSPA1A, SERPINA2, IGFN1, IRF4, PTPRU, TBX1, SNX2, IL20, PCK1, TOX, MYO15A, PLEKHA1, DMAC2, IL17RE, RHOH, DHCR7, HYOU1, MMAA, FOXO1, NPPB, CTSS, NT5C3B, DRD2, MSGN1, RASA4, ING1, LRRC8B, MICALL1, RBL2, MAP2K4, PRKD1, HLA-DQA1, DIPK2A, IRF5, JPH4, STXBP1, DGKI, TLR9, VASH1, HAMP, TCP1, SLC2A7, UST, XCL1, PPP3CA, SLC39A8, DCAF17, MLN, EIF6, GATA6, KRIT1, IRS1, RAD54L, CORO1A, TWIST1, NUBP1, HOXB3, GALR2, ILDR2, GPR62, PITRM1, FABP5, CPT1A, RIPK3, NKX3-1, GP1BA, CNIH2, TICAM2, SUV39H2, LACRT, EDC3, MMP9, GHRHR, GLRX, ROBO1, MAEL, GHRL, NPM1, SPTBN1, SLC5A9, ETV5, MYCBP2, DNM1L, MAPK8, JUP, SHROOM1, MCIDAS, IL12B, NIN, GRM6, CSNK1A1, CHST15, PDE10A, HIRA, OR51B5, NACAD, SPATA46, INPP5A, DEK, E2F3, DEPP1, ELF2, VIM, TNKS2, RNF185, LRRK2, H1-6, SOX9, NR1D1, RXRB, GCA, SRSF6, HSPB8, FGF16, MTMR6, GAS6, IDO2, SLC6A8, MMP17, RET, LHFPL4, RGS4, GNA12, PTEN, S100A10, H3-3A, LEUTX, OXA1L, TTC5, SMO, NDUFS4, GMCL2, NTRK2, PUM2, DLL1, SAA1, GSPT2, JAK2, PSEN1, NKD1, PLAUR, FOXN1, GABRB2, PABPC5, MAPK1, ERBB2, F8A1, MYL12A, PROX1, MAPK15, LOC100533997, TMEM86B, TCERG1, PDPK1, SYNPR, GRAMD4, OR11H7, EIF4G2, FOXC2, DUSP2, ECRG4, TCIM, RADX, PKN2, MTREX, MEIG1, HAUS8, PIK3AP1, PTPRO, PTK2B, LHX8, SNRPN, SULT2A1, FAAH, ZDHHC12, GRSF1, SUN1, TEF, CYP2B6, RAB3GAP1, FSIP2, GNAI1, MAP3K11, RUFY3, PIAS3, TRIM13, RAB3B, PDCD5, PDK2, TTC39B, MAP1B, HBA2, OTUD7A, SHROOM2, TRMT44, DUSP3, SPRTN, FBXO7, DENND5A, ZFP36, FAM20C, DAB2, SLC9A3, KDR, NOP53, NCAPG, CD244, INSIG2, PHB1, UCHL1, SIRT2, SP1, PLA2G3, HSD17B1, SYNE1, CNBP, NSD2, KDM4A, DDR2, CXCL5, GRID2, DCTN6, RAP1A, CRYM, NEURL1, XDH, PCK2, MTOR, ELOB, ZBTB7B, RNF19B, SPG11, SOCS1, TNFRSF9, CX3CL1, GPR162, PTH, FUT1, CST3, LIMS1, GFRA3, LARS2, SLC4A11, MYL2, SMC6, TP53BP1, FAM162A, PARP14, FITM1, ST3GAL4, PATL2, TRAF2, SINHCAF, DDT, SLC17A4, OR11H2, DLG1, PBXIP1, SLC35G1, SEMA6C, MARK2, UFL1, SERP1, PARP16, VPS53, P2RX4, NEK6, EP300, OTX1, PTPN2, TST, NR2F2, GBP7, THG1L, GRB2, SCNN1A, PHF21A, FCN1, CXCL3, IFT20, NUDT1, IFI6, TNFSF11, SH3GL1, SRD5A2, DST, KRT77, SERPINF2, LPAR2, SH3KBP1, NPPA, NR2E1, TMEM38A, SRD5A1, FA2H, SRF, UXT, HAP1, FIG4, METTL16, SLC18A2, COL3A1, FZD7, EDN3, MTHFR, KCNIP2, RASGRP1, H2AP, LCE1F, EXTL3, IGFBP7, HEY2, LRIF1, P2RX1, IRF8, ECT2, MUC20, USH2A, GOLGA4, LRP8, FBXO5, CYP27B1, IL9, DIAPH1, TCL1B, RANGRF, PLPPR4, MLH1, NCOA2, CPLX1, OR5C1, CSNK1D, TREM2, TBC1D31, TACC3, ITM2B, EFNA2, TNF, MAPRE2, MMP13, NMT1, RAD1, DCLRE1B, RIPPLY1, FZD2, ITGA9, SLC4A2, SCN5A, PRKCB, HSPB1, DEFA1, PRKAR2B, GATA3, RRM2, RRN3, FOXP3, INCA1, SOX6, ITGB1, WARS1, KRT71, ITPR1, HSD3B2, MET, ITGA3, FXN, UNC13B, HOXD13, RNF180, SMARCB1, SMIM22, OVCH2, RNF8, NCK1, PTPRN, TSPO, NRG1, IL10RA, HLA-DRA, PDCD6IP, KIF24, CREB3L1, KAT6A, OR6K6, GPC3, PRG2, TGFBR1, PSMD9, VASP, TULP1, KLHDC1, NPC2, RPS6KA3, TNIP1, HYAL2, PMPCB, EPPIN, SF3A1, NCS1, FARS2, HPSE, DOCK10, MDK, SOCS3, DAPK3, PECAM1, JUND, SERPINB9, SHTN1, OR5W2, EEF1A2, PTGER4, GHR, LONP1, STK24, KLRK1, PHLPP1, LDHB, PGM2, PEX26, OR5H2, TMOD1, PARL, HPCA

Column: peerj-13-20467-s006.xlsx-c5_go_v2023_2_Hs_symbols-Unnamed_371
Genes (467): RESF1, DTNBP1, HSPA1B, STK25, SCAMP5, RASA4B, NT5DC1, EDA, CST7, CRIP1, PDPK1, TLR3, TCP1, PURA, DAXX, GRP, GORASP1, GPR65, PTPN22, ULK1, SLC8A1, SERPINC1, MYD88, LPAR3, DEPTOR, RXRG, KRT72, STK3, MAPK9, MRPL36, RRM2B, RAD17, SOX8, CXCL6, PTK7, KLHDC10, GBP5, GJA5, OR6M1, TADA2A, MAF, IL18, DIAPH2, GATA1, ECM1, MAPT, TCF12, SDC4, TRAF7, SERPINA3, TRIM23, HLA-DQA2, MARK3, RNF186, MOSPD2, NCKAP1, TSLIG3A, FJX1, SERPINE2, ST3GAL4, NTS, H3-3B, NCAPG2, TYROBP, ERCC3, PAFAH1B1, NKX2-5, SOCS5, MYH14, ITGAD, PAN2, TIPE3, SCN8A, PDE12, GNB2, VPS54, CTSV, RIPPLY2, TULP3, LDHC, PTPN6, LRRC45, HLTF, TMEM126A, PELI1, KMT5B, XXYLT1, MUSK, NHERF1, PTAFR, IARS1, DEFA1B, OTUD7B, IP6K1, SMOC1, CXCL12, PUS1, RNF216, PNLDC1, EYA1, SLC18A3, TWIST1, FOXF1, DEPDC5, PEX3, EFNA1, HBQ1, P2RY1, FCN2, GALR3, HPCA, IFIH1, HDAC6, GFRA4, CNGB1, DCTN2, TMEM161A, MAP3K12, ERO1A, SEMA6D, GAK, IFNA17, SLC2A9, NUDT16L1, KCNA2, SESN2, OR6A2, MAP1S, FOXQ1, ZDHHC5, FGF17, MYL12B, SYNE2, DHDDS, DCAF4, SLC4A2, HIVEP1, WDTC1, TUSC2, NRXN1, TNFSF14, GREM1, ROBO2, METTL18, PAM16, PIK3CB, KRT78, SMARCC1, FOXO4, NR1H3, TMOD2, CNIH3, CTNNBIP1, F8A2, SMPD3, DAB2IP, RHOA, DUSP22, GCLC, RPS6KB1, SUN2, SLC3A2, SRP54, HAS3, MYB, MSH2, FAAH2, ITPR2, TRMT13, ZC3H12A, GIP, GPR17, TFAP2A, RYK, PCLO, NDUFS5, MYL3, IRF5, YWHAB, MYBBP1A, RUVBL2, PCSK9, PHB2, MEIKIN, PLSCR1, IL21, TRMT5, MIMS2, ELF3, GNA13, MARCHF7, TRIM39, LRRC8C, DDX1, PLCB1, E2F4, KCNH5, CTNS, H2AX, DGKZ, SNX5, IFNG, LALBA, RASGRP4, IL13, EPAS1, MMP14, HSD17B10, PNPT1, PTPRC, TRA2B, OCA2, PARP1, IL4, HOXB7, ILK, IFI27, OR51B6, SLC10A1, PTK2, SOCS3, PYCARD, UQCRC2, PDK3, WASHC1, NPLOC4, ITM2C, PRKD2, SYNRG, SAMHD1, GRK4, KCTD13, GTPBP1, PLAA, PIAS4, HSPB6, FARSA, IL23R, P2RX2, KRT1, FBXW7, GOLGA2, RAB8A, SP7, GPER1, CD320, ISL1, MYO3A, EFNA3, MMACHC, DOK7, LIN7A, TNFSF12, RDX, KIF1A, YES1, RELN, SMARCD3, CSPG5, SPAG5, PCK2, FBXO4, NPR1, DAPL1, HCAR2, FUZ, MAPK13, ELL3, TCF7L2, PLD6, DCUN1D5, PTPRS, RCC1, RIF1, ITPKA, GJD4, PPP3CB, RBBP6, TMEM38B, TP53BP2, LHX1, LRRTM2, JSRP1, SOCS4, HEYL, VDR, SHC1, SERPING1, RALA, MTMR9, PDK4, SLC4A3, GHRL, DNM2, PARP9, HAS2, CPLX2, FAM170B, STAT5B, RBM14, SLC6A1, ECT2, GSK3A, PHF8, RNF41, HLA-DRB1, CHMP7, NODAL, MRAP, PERP, NIPA1, FZD3, RNF43, GATA4, MORC1, NKX2-1, RGS5, SLAMF8, PRKDC, SF3A2, KAT2A, IRF7, ZFYVE27, RASGRP2, EDC4, MAP10, EDNRB, HRG, GNPDA1, OR11H4, TBC1D32, PCNA, COL5A1, PLGRKT, GRIK1, OR5D13, PRR5L, KAT7, SLC17A6, CSNK1A1L, VASH2, FBXW8, SLC18A2, ING2, CS, DROSHA, KCNIP3, CPT1B, LONP2, NES, SRP68, SYAP1, PRKCZ, FOXN2, KIF2A, RSAD2, HSP90AA1, TERF1, NR2E3, GFRA2, KDM5A, IL10RB, TRIM14, SRF, SP3, PIK3CA, ITGB3, SNU13, SYN1, CORO1C, MECP2, HYPK, ELAVL4, FZD8, HAND1, LCE2A, NPPB, PTH1R, NUDT10, HPGDS, PTGS2, UGT1A3, CYP2C18, SREBF1, DLL3, NCOA3, DENND5B, NOC2L, LOX, SLC3A1, FITM2, VAPA, SULT2B1, VBP1, PDIA3, SCNN1B, OR11L1, LGALS4, RAP1B, KCNJ5, MLST8, H1-7, IFNL1, SIRT2, KLHL2, MICOS10, MOGS, GCG, INPP5F, DMC1, PLS1, IFT22, ERO1B, GTF2A1, POFUT3, FAAH, ELOC, TCTA, IRX3, FKBP10, OGT, ING1, TNF, TUT4, RAB3C, PRKAR1A, HYAL3, RAB3GAP2, SPDYA, FXYD2, KAT6B, UQCC2, NAGPA, IL17F, LTF, ILRUN, NLRP5, CHTF18, SPTBN2, MDC1, IRS2, NTRK3, ELANE, CXCL5, MAN2A1, OR5H6, GPSM3, SMURF1, LRRC14, TOP2A, TSLP, VWA2, SHROOM2, RRP1, MAPK3, LIMK2, DLG1, TGFBR2, MGAT5, SIRT4, MAP2K5, DDT, SH3GL2, IGFBPL1, GP1BB, DRD3, HSF1

Column: peerj-13-20467-s006.xlsx-c5_go_v2023_2_Hs_symbols-Unnamed_372
Genes (473): TOX4, ENC1, DERL1, YWHAE, USP1, GORAB, TPTE2, MAPKAPK2, IRF8, NOG, MAPK3, FANCA, MAP3K20, PAX2, EFNA3, PTHLH, IFT25, DDX1, HJV, EEF2K, OR11H6, SYDE1, GATA2, PRSS3, FGF18, PLK1, EYA2, IL13RA2, HPGD, EFNA4, SLC10A2, PDE12, DERA, SLC4A4, H2AZ1, PTPN6, SOD1, SF3A3, ZAP70, MASTL, GALR2, INHA, SCARB2, CORO2B, RHOD, LNPEP, MSX1, MOV10, PDE1A, SYNE1, GDI2, WASHC2A, TRAP1, CHUK, IP6K2, PIK3CD, KCNJ8, IL22RA2, TWIST1, CYP2C19, SRC, DKK1, F8A3, LAMA1, LPXN, INAVA, GP1BA, S100A13, TSR1, RALBP1, MAFB, XYLT1, IL24, SHOC1, RRP12, PHEX, SKA1, SMARCE1, SPEF2, CSRP1, LIN7B, REM1, NUPR1, ECSCR, MEF2A, HSD17B11, FKBP8, NPPC, GPR171, KRT73, OPTN, PGM5, CORO1A, PEA15, SOX9, EPGN, HMBOX1, MAN2A2, SRP54, PSTPIP1, GTPBP10, OR6N1, GSTM2, RNF213, TRIM15, SLC17A7, IVNS1ABP, ITPKB, LRRC8D, HOXD11, CTLA4, IRAK1, RASGRP3, DMRT1, KDM5D, SLIT1, MMP15, PGLYRP1, RBM47, CTSA, SLC6A11, HAS3, STXBP1, PHGDH, HBZ, CSNK1D, NCAPH, SHROOM4, NEUROG1, LIMD1, HHEX, PRKDC, OTC, DLG3, RAC1, HLA-DRB3, CXCL6, MYO3B, GTF2A1L, GNB2, TADA3, DARS1, MIDN, PTPRZ1, GATA5, JAK1, PDPK1, SFN, PTK2B, RAP2A, IL17RA, STAT1, RAB8B, TYSND1, FYCO1, NR2F1, DTX1, ISG15, MRPL37, GSK3B, SHROOM3, PTPRC, KCNA5, PRPH, PIGW, PARG, NPSR1, VEGFA, HAVCR2, LTK, OSBPL8, IGF2BP1, SLC3A2, CRKL, FCN3, LRSAM1, GJA10, FCGR2B, FERMT2, ELAVL1, WDTC1, MAPK8IP1, ELF4, GJE1, SERPINH1, PTGER4, PTPRN, KIF2B, GHSR, SMURF1, IHH, SMPD3, DRG1, TESC, TP53I13, GPNMB, DTX3L, FOXO3, ZNFX1, VAPB, STAC3, FOXP1, EEF1A1, SEMA7A, TTBK1, NOTCH1, GADD45A, KIF1B, METTL25B, FUT2, GPLD1, SOCS5, PNPT1, RGS6, SERPINF1, SASS6, KLHDC2, LDHD, SLC22A13, HCLS1, NAPA, TBC1D5, PCSK1, KDM8, ITCH, POLDIP2, FZD9, IL11, CHORDC1, EDN1, CRIPTO, DUSP26, TMIGD1, FADS1, DCX, NR1H4, MKKS, NUDT11, WAS, SPICE1, PRMT1, TRMT61A, RXRA, EZH2, GRHL2, HEPACAM2, NQO1, DPYSL3, ING4, FBXO43, OR5D14, TLR4, MPC2, EMP2, NRXN2, GP5, LCE2B, GOLGA2, RORA, NTSR1, TUT7, MVB12A, INPP5J, SRP68, IL4, CTSW, HSPA1A, FCAR, VRK1, GFRAL, TRMT1L, PLEKHA1, SLC4A3, NPY, F2, UGT1A4, PAPPA, SYBU, PKN1, FASLG, SSTR1, MYL2, GRK7, TEK, IFIT1, CPT2, PRKACA, OR6B1, NDFIP1, SEC14L1, STK10, MICOS13, IDS, OR51D1, CD36, RTN4, MME, SLC2A4, RIPPLY3, PPIF, PDK4, RNF6, HSP90AB1, DCTN6, CPLX3, ST7L, TFAP2B, CXCL8, EFEMP2, CXCR4, PDGFB, MEIOB, GRAMD4, PLCB1, NKX6-1, GNB5, RECQL5, STK11, UBE2J1, NCKIPSD, SERPIND1, PHF10, RAB3D, FABP1, DENND6A, HLA-DQB1, TCIM, S100A10, PTP4A3, TNF, RET, RGCC, TRAPPC9, MYOD1, FRAS1, PC, DNMT1, SYP, CNNM1, RELA, FARSB, S100A8, STK26, SLC25A22, DHH, TNFAIP3, GFRA3, DBNDD1, SEZ6, SLC8A1, DAOA, SLC8A3, RAG1, NKX2-8, ETF1, MAP3K13, KIFC3, ELFN1, KAT5, RIPK2, MRAP2, RNF217, VEGFC, KMT5C, PLXNA1, PYGO2, ITGA1, PIK3IP1, IL18R1, ZP3, IFNG, ULK2, WFDC1, LRRC19, HRNR, SH3GL3, ILDR1, SNW1, ITGAE, RAD18, VASH1, TRIM4, DMD, PUS10, LBP, SLC30A5, LMX1A, DLL4, TOP2B, MSTN, MYLK, CTSC, IRF6, SPINT1, SMARCC2, TRDN, SOCS4, GDF15, GATM, FOXN3, ITPR3, KAT7, MDM2, GJB6, SYNE3, HROB, FZD4, IFNL2, RASAL1, GPHRA, HSPG2, PDZD8, MARF1, ROBO3, STK4, MARK4, KRT79, GRIN1, E2F5, KCNQ3, SERPINA4, SDCBP, ERCC6, TGFBR3, MAP2K6, LHX2, DACT1, HSPA5, IFNA2, NT5DC2, SCNN1D, P2RY12, VIL1, SPATA22, LRRC49, KCNIP4, PARL, DDX21, DEFA3, NDUFS6, RCC2, LRRK2, CSKMT, MKRN1, ICAM1, PDCD11, DCAF4L1, RAB10, SNX9, NIPA2, TMOD3, CNKSR3, SPINK1, KLHL20, TERT, MTPN, INA, MAP2, MCM2, PRLH, P2RX3, FKBP1A, MYO1D, PABIR1, FOXH1, HAND2, NISCH, TAFAZZIN, GCGR, FLII, MYC, OR12D1, TNFSF18

Column: peerj-13-20467-s006.xlsx-c5_go_v2023_2_Hs_symbols-Unnamed_373
Genes (468): PAX6, PHF14, TGFA, KIF5A, DDB1, PAPPA2, LCE3A, TWIST1, NUDT12, SELENOS, PSD2, RAB9A, EYA3, RASGRP4, SQLE, DDX3X, TRIM21, SUPT6H, RAPGEF2, ROGDI, MVP, RNF34, CPLANE2, CPLX4, TRIM40, PEF1, TYK2, ITGB1, GGH, NDFIP2, TDO2, F2R, IGF1, LIN28A, SHANK1, SRC, GPM6A, SLC2A2, HRH1, IRF1, FUT3, PIAS2, EGF, MKRN2, TEK, INHBA, EXOSC2, LHX3, DCAF4L2, RGS4, MMUT, ELOB, DMRT2, GTPBP2, PDPK1, SYDE2, RPL13A, KRT1, SYNE2, MRPL38, EPHA1, RAPSN, HAX1, H2AX, IFNA21, OSBPL5, LRRK2, SYNPO, ENOSF1, EFCAB7, TAF1D, REG3G, SLIT1, RIPK3, CTSL, FASN, MEGF8, P2RX1, NAPB, SATB2, CSNK1E, TUBA1A, VGF, SLC4A5, CTSZ, SLC9A1, TGFB1, EFHB, OR6B2, PHKG2, MAPKAPK5, NCAPH2, S100A9, STXBP3, PTPRC, STRN, DLX1, IP6K3, TIE1, JAG1, FOXN4, RNF111, MAST1, MAP3K2, CIITA, RGS7, MYO6, GTPBP1, PCSK1N, POLG, DENND6B, LIN7C, SPEM1, ZNRF1, PLK2, GRB2, GHR, HERC2, CHTF18, INCENP, PIK3R1, RAB10, GP6, SON, KIRREL1, F2, MTA1, INPP5F, PLN, MMP14, IL23A, NOL3, DISC1, GIP, SLC44A2, GBA1, TTC7A, FAF1, SAR1B, INHA, IL18RAP, NT5DC3, MYD88, ITGAL, LCE2C, KCNJ1, REM1, JAK2, SERPINE1, LRRCC1, NIPAL1, NLGN3, GAS6, IRF7, TNFAIP3, MYL3, METTL2A, SLC4A2, CXCL9, MPDU1, HSPA8, LPAR1, HAUS1, TREM2, HTATIP2, GPC3, GDF2, VAX1, FLVCR1, MT-ND4, PELP1, SKA2, LYN, VASH2, SNAP91, NANOS1, DBNDD2, RAD21, KDELR1, MBP, DEFB124, FOXO4, GPR132, LEP, YWHAG, SFRP1, SNAI1, TPR, NPR1, SLC8A2, KDM7A, MEIOC, RFC2, OR11H7, FABP2, KRT80, IDO1, PXN, MMP16, FGF19, HCRT, SLC6A12, FBXO5, HDAC6, RAN, OR51E1, DKK2, CTSD, ITFG2, PLEKHG6, GTF2A2, MAP2K7, NPVF, PLXNA2, WFDC10A, CSRP2, SDE2, GLG1, EDN1, SYK, SOCS1, SLC10A3, PJA1, IFT27, IFNL3, NOX5, SPATA2, SERPINA5, SLC4A4, FADS2, FANCD2, DFFA, VLDLR, VTI1A, RHOH, KRT74, IL11RA, HMCES, CNN2, GRIN2A, IL18, FPR2, WASHC2C, SH3PXD2B, MAP4, DTX4, MASTL, CNNM2, SCNN1G, KLHL21, SPG11, TNFSF4, SRSF1, POLA1, GSTO1, HAT1, RAB40A, HSP90AA1, TRMT2A, JAK3, SPINT2, EFNA5, GABARAP, RAC1, E2F6, SLC31A1, PDHA1, WNT1, FCER1G, NDUFS7, EREG, PTPN11, CWC15, VPS54, GAP43, SRCIN1, TESPA1, UPB1, SOCS5, IDUA, S100A12, IFIT2, FOXJ1, KAT8, TGFBR3L, TFAP2C, HSF2, FES, PDCD6IP, DHRS3, SCYL2, FKBPL, GPRC5B, HLA-DQB2, PHB1, DAG1, DCXR, SLC25A17, ELK1, TP53, KHDRBS1, GRN, RAG2, ENG, KCTD11, GPR173, SSTR2, LRRC8E, IL1A, FLNA, NOS3, RNF31, P2RX4, GLRA1, RGMA, OR5D16, VILL, GFRA4, SLIT2, EFEMP1, TWSG1, DLG4, SF3B1, SHROOM4, KIF2C, FZD5, CYP2C8, MCM3, MSMP, PHKA1, PRKAR1A, USP10, GPR155, DUSP16, HLA-DRB4, MTOR, GOPC, PTGS2, SNW1, MVB12B, NFIA, SDK1, MANEA, SPC24, NR2F2, PDE2A, LRG1, TM9SF4, GORASP2, DDX21, ITGA5, KLHDC3, LTBR, CTSG, PIK3R2, MECOM, HMBOX1, PKNOX1, PDE10A, ULBP1, HDAC10, CRACR2A, CD38, MYO5A, HSD17B12, SMARCD1, DMTN, OR12D2, STK11, PELI3, LY75, CYFIP1, HSPA2, PSTPIP2, DERL2, SANBR, RDX, VEGFA, TRMT61B, TP53BP1, H2AZ2, G6PC1, OR5I1, RASAL3, KCNB1, PUM2, HSPA1B, PER1, GRIN1, NPY5R, DUSP29, STAT3, SKIC2, CRLF1, XYLT2, PLK3, PUS3, SRR, GATA6, OGG1, INSR, STK3, PPP1CA, WDPCP, RHEB, PANO1, SYPL1, RHOA, IL17RB, FBXO38, DOCK8, ZBTB1, OR6N2, NRXN3, SERPINF1, NLGN1, NR0B2, PTPN1, IL3, FREM2, IMPA1, EDN2, ING5, DSCC1, HOXD13, NR2C1, GJB6, SORBS2, MAFF, KCNN2, SH3GLB1, GATA3, SWI5, TSC1, MAPKAPK3, PARK7, MPV17L2, SLC17A8, TREM1, NKX6-1, PABPC4, TMOD4, MYLK2, MAP9, PRNP, CORO1B, PROK1, RAB33B, SHANK3, NUP155, LARGE1, HIC1, TENM1, DAP, FCRL3, IKBKG, PIK3CA, RAP1GDS1, MAS1, P2RY12, DARS2, TBC1D7, RRP15, SOCS6, DRD1, CXCL8, NCS1, RORC

Column: peerj-13-20467-s006.xlsx-c5_go_v2023_2_Hs_symbols-Unnamed_374
Genes (466): SCX, PLK3, SASH3, RASA3, CRYAA, DDX3X, TERT, CSNK1G1, LYAR, HPGD, SLC6A13, NR3C1, DERL3, RGS2, KRT81, NIPAL2, PDE4A, HLA-DRA, SUPV3L1, DMAC2L, RNF4, RASGEF1A, PARS2, IFNA4, RRP1B, TPCN1, RGS7, MAPKAPK5, CTTN, HMGA1, TARM1, MSTN, S100B, ITGAM, PIN1, TPR, PER1, IFI30, GATA4, PLXNA3, IMPA2, ENPP1, HSF2BP, SPHK1, TBC1D8, NR1H2, SDK2, KIRREL1, FBXO4, SERPINI1, DAZ1, RAB40AL, KRT75, WAS, EMP2, POLG2, UFL1, MBD4, SNCA, NAPG, GLI1, GATA1, SLC17A9, NDEL1, NTNG1, RNF41, EDN3, SYNE1, MANEAL, RELN, CYP2C9, NLGN4X, HDAC3, TBCCD1, MAPRE3, DDX5, CUL1, CRBN, SREK1, HAMP, DUSP1, HSPBP1, DIXDC1, DUSP3, OOEP, NR1D1, KDELR2, IFT43, OXA1L, CXCR4, SERPINE2, HLA-DRB5, PER2, DSN1, MAX, DLX2, HIPK1, HMG20A, PCSK2, GP1BA, WDR19, INHBA, SLMAP, CXCL9, CD74, SOST, SLC34A1, RGS8, PSMA1, DYNC1H1, JAK3, EYA4, MEF2C, CPNE1, KLHL10, RAB10, MTNR1A, OR51E2, SSTR3, LIAS, TOP2B, LPAR1, SFRP2, RRM1, MPI, SYNE3, MRPL39, PTEN, INPPL1, E2F7, SOCS5, HIC2, ITGAL, NPY1R, PSEN1, SLC30A1, ITGA6, PDE8B, GPSM1, LCE3B, FGF2, VCAN, METRN, FEZF1, EPHA4, MEIOSIN, METTL2B, RELA, EXOSC3, FOXJ2, DKK3, WASHC3, HDAC4, TPRA1, PTK2, FASLG, MYL4, RFC3, IL23R, KHSRP, SS18, CYB5A, HRH2, GTPBP3, PIK3CG, HUWE1, KCNQ1, NFIB, RALA, OR12D3, RAB11A, NUDT13, CR1, ENPEP, DNAAF1, SLC4A5, DDHD2, MTHFD1, SPEM3, GSDMD, MORC2, JCHAIN, PIAS1, SRGN, SLC27A1, SLFN11, RHOC, ULBP2, CHTF8, NPR2, GTF2B, FZD6, CNNM3, ITCH, SMARCD2, FOXP1, WFDC10B, MED7, P2RX7, DDB2, PIK3R1, TFE3, CNR1, MAS1L, DAPK1, MYOCD, WHRN, DPEP1, PAK1, GBX1, GJA1, GPR174, GRIN2A, DMRT3, FBP1, STK31, KIRREL3, ELK3, NONO, PTPN11, HAUS2, DCAF5, CYFIP2, TMSB10, PTPRC, LYN, MRPL13, RABGEF1, IL2, KCNJ10, MX1, PLXNB1, LRPPRC, DCAF1, EFNA1, TRIAP1, DFFB, TYROBP, MAP3K5, TNIP1, OCLN, LRIT3, EDN2, PET100, KCND3, GPX1, H2BC1, SYNDIG1, SRD5A1, ZBTB16, TRIM41, VEGFC, KDF1, GP9, WNT4, SLC46A3, RICTOR, HAVCR2, SYPL2, RAD50, MNAT1, GLRA2, SHTN1, HFE, GDF5, SHANK3, PMCH, TFAP2E, RANBP1, PJA2, IL12A, RCN3, MAD2L2, OR6P1, SH3GL1, PEX1, GSDME, OR11L1, PDHA2, TSKU, NDC1, TMEM108, RAF1, PARK7, GFRAL, POLB, SLURP1, PDE1A, GRIN2B, KIAA0319L, GPI, SLC6A4, G6PC2, RAD21L1, SRF, IFNL4, IL31RA, RIPOR2, NANOS2, UPP1, PAX8, SLC4A7, NLGN1, GRB7, PTPRJ, HSPB7, MYO9A, LDLR, EGFR, ZBED3, GPR149, ITGA4, PIK3CD, RFPL1, PRXL2C, SOCS7, SRC, FUT7, HCFC1, FCGR1A, F2RL3, FBXO7, SETMAR, NME5, TOMM70, FLII, LITAF, CORO1C, SERPINA6, NOTCH1, NR2F6, INF2, PPP1R15B, TIMM10, FAF2, RPL22, MYO7A, SEMA3A, DRD2, SHH, FERMT1, GPR21, GPRASP3, LRP2, OR6B3, SKA3, SNAI2, IER3, TELO2, ING3, SPATA13, ITGB3, EFNA5, PLAC8, RARA, IL18BP, MAP6, TRIM27, MMP17, PAFAH2, SYNPO2, KCNE3, FOXO1, EFHC1, FRMD6, GDF7, LACC1, LUZP1, TRMT9B, P2RX5, MCM4, PHLDA1, F2R, ZNRF4, GAS7, GADD45A, FUT4, UNC45B, MVP, PF4, KIF11, MAFG, FLNC, TRMT2B, TGFBRAP1, MAP3K1, HSPA8, VIP, TRIM22, ITGA1, NEDD4, ELMOD3, OR5J2, SORL1, TREM2, NDUFS8, GHDC, ISYNA1, SHISA6, HSD17B13, FABP3, FFAR2, LRSAM1, PYCARD, TAC4, HSP90AB1, SULF1, DHRS4, CILK1, CSRP3, IRF8, EFNB1, STAT5A, PIH1D1, INPP5D, NR2E1, S100A14, KLHL22, WDR11, TECR, MKRN3, SPC25, RPS19, SHARPIN, LCE2D, RIN2, NT5DC4, TUBA1B, SLC10A4, SMPD3, REST, PUS7, DEPDC1, SPRY2, RAPSN, IL1B, IFIT3, DAPK2, SCARB1, MAGT1, PHKA2, PRKCB, SYK, USP11, KIF5B, GHRHR, PMAIP1, IL1A, RNF2, XBP1, MAPK14, TGFB1, FLVCR2, ESPL1, CTSS, SF3B2, PEAK1, MYH9, GLRX2, VBP1, SLC8A3, MYADM, DENND4C, OR5D18, TTC7B, TLR1

Column: peerj-13-20467-s006.xlsx-c5_go_v2023_2_Hs_symbols-Unnamed_375
Genes (459): PCSK4, SOX4, RHOA, PGAM5, GCH1, MRPL4, HDAC6, SYNE1, SYNGAP1, PDHB, RNF5, TIMM10B, SRF, HSPA2, SST, RAP2A, TRIM25, GATA5, MYSM1, EZR, CIAO1, GPRC5A, IL24, PUM2, GPR3, CYLD, REST, NIPAL3, VAMP7, GAPDH, MAP6D1, KDM1A, PTPN14, FLNA, LCE3C, DHRSX, SPEF1, USP12, POLA1, GRIN2B, SHFL, FEZF2, PTGS2, PARL, SMAD7, OLR1, NRCAM, PF4V1, PML, DYNC1I1, CDA, DHRS7, DDX60, SETX, GJB2, CYBB, GPAM, PIK3CG, ITGA4, ENPP2, NLGN3, TREX1, ITGAL, RASAL3, EGLN3, WFDC11, EED, UPP2, CORO6, PIKFYVE, HSPH1, RGS9, SCART1, PRKCE, MARK1, MALT1, GRIN2C, SLC6A14, PER3, GTPBP4, PEAK3, GSTP1, TOR1A, RARA, SLN, NME8, STAT5B, STAU1, CRB1, DEPDC1B, NCF1, MFF, IL1RAPL1, LRP2, CUBN, RNF207, MRPS27, FGA, KCNJ11, NUDT15, NOS3, NEFL, DCN, DUSP10, USH1C, KRT76, HGS, TUBA1C, ELK4, SHOX2, IL1B, CYP2D6, ELOVL5, LIPA, LCE3A, RFC4, CREBL2, PC, INPP5D, SDR16C5, SCGB3A1, PUSL1, NR2E3, TRMU, TMSB15A, PAK1, SRD5A2, ITGB6, RIPOR1, NANOS3, ITPKA, DHFR, TBC1D9B, HBS1L, SERPINA7, NAMPT, CUL2, DKK4, OR5F1, RB1, TBCK, IFI6, NUDC, KISS1, LRP6, OR5K1, FMR1, SLC48A1, MSH2, CUEDC2, CNNM4, PLK5, IL12B, TGIF2, PHKB, LEF1, KIRREL1, GDNF, IFIT5, PDPK1, OR51F1, PLA2G6, MERTK, TACR1, ITGB1BP1, RAB18, NR1H3, PHLDA2, NR3C1, MAPK15, HRH3, SSTR4, VHL, DCAF6, KRT82, NR1H4, TGFB2, EPHA7, EFNA5, RER1, DHCR24, TTC21B, VPS41, MTHFD1L, MAP4K2, FADS3, PBK, P2RX6, GMPR, IL34, RPS6, HMGA2, OR6C1, SLC4A7, PSEN2, LRRFIP1, RRP36, RAP1GAP, TARDBP, SLC9A1, NDUFV1, INSR, MCRS1, EXOSC5, GREM1, SNX1, TFAP4, S100A8, DPP8, IFT46, NDNF, TFIP11, ZC3H12A, FASLG, FXN, RFTN1, SH3GL3, POLG2, SOX10, SND1, RAC1, LRFN1, SIRT3, SMARCA5, RIPK2, HYAL1, E2F8, SERPINE3, SPN, NDC80, SYNPO2L, PGR, POLD1, FGF20, PINK1, GDI1, IFNA5, MAFK, HCLS1, MCM5, SLAIN1, HSPA1A, GLI2, ENG, JPH2, MMP19, DMD, FOXL1, H2BC10, SREK1IP1, H3-3A, SLC8B1, EPHA3, TRAPPC12, MPHOSPH9, HTRA2, FAXDC2, NOTCH2, PTPN22, MBTD1, PIK3R1, DUSP4, RFWD3, OR12D1, HAMP, WASHC4, DCK, VPS35, YWHAG, GATA2, MTNR1B, DDX11, ULK1, RAB40B, NT5E, OR13A1, DKK1, GPSM2, PLXNA4, PTK2B, KCNJ2, MAP3K7, KLK8, GHR, HTR1B, SHH, IFITM1, FBXO7, NAGLU, SNAP23, PTPN12, TLR10, CNST, LZTS2, GTF2E1, ZBTB7B, DLX3, HFE, RNF41, NOP53, FFAR2, KANK1, MYOC, SMARCD3, UVRAG, PLA2G15, EDN3, GAS6, KCNE1, IRF9, RAD23A, HK2, RGS2, SEMA3B, IL18R1, CIT, SHISA7, PSMB4, TPCN2, LAG3, TPT1, KCTD13, JUNB, PIM1, SULF2, SLC34A2, ING4, RAD51AP1, GRHL2, SPESP1, IMPDH1, TENM1, DMRTA1, FGF19, MYO16, LYN, MEF2C, RGN, HAUS3, TNIP2, ESX1, PMFBP1, MAPT, SLC10A5, PBX1, SLC30A8, HLA-DRB1, SYT11, NRDE2, SLC1A6, FBXW5, CTNNA2, TMEM127, SIN3A, SCARB2, GPR176, TRIM55, ITGAV, GP1BB, MLXIPL, IL7, VEGFA, FUT5, SLC27A2, MEFV, FOXO3, PTPRS, PDE4B, PEX13, OPA1, WIPI1, SRPK3, SEMA4A, CXCR4, SF3B3, DECR1, RASGEF1B, FABP5, MAP3K10, P2RY1, KIF14, GLRA3, METTL3, CYB5B, F2RL1, UFD1, HMGA1, DAXX, TBX21, EFNB2, INPP5F, DAZ2, INHBB, NOG, DDR1, TRIM43, STK32A, WDR74, WNT10A, WASF1, MADD, INO80, RRP12, LRRC47, SLC18A1, PPP2CA, OR6Q1, ITGA2, SACK1D, MYLK, RYK, HAP1, HIF1A, GBX2, LSM14A, HPSE, DTL, GHSR, HLA-E, CRYAB, RHOQ, TRIM32, CREB3L2, MYO1C, RIPK1, FRS2, DNAAF10, MAVS, PPARG, EFHC2, SORL1, KLHL24, PIK3C2A, MPPE1, GPR161, KIF20B, PAK2, CSNK1G2, RAB21, DRD3, SYT1, ITGAM, SPDL1, ULBP3, KDELR3, PDE2A, FZD8, MCOLN1, TRMT44, GBA1, TRPC1, HAX1, SLC4A8, FPR2, KLHL12, TGFB1, MYL5, HSD17B14, GHRHR

Column: peerj-13-20467-s006.xlsx-c5_go_v2023_2_Hs_symbols-Unnamed_376
Genes (465): DHX34, STAG1, PDX1, NBL1, HLA-A, RAC3, RICTOR, FFAR4, HIF3A, GNA11, NT5M, IFITM2, SYNJ1, RAD23B, EGR1, SNX10, PPARGC1A, FCGR2A, SYPL2, ENPP4, OR51F2, HTT, SLPI, CYB5R1, F11, IFITM1, KIT, NR4A2, MPV17L, SLC18A2, INSIG1, MAP7, PVALEF, KLHL13, RNF5, IFIT3, GRB2, LIPC, KCNMA1, TAL1, POLD1, FBN1, DTX3L, F3, LEP, DPP9, SFPQ, DAAM2, PHKG1, RHOD, PTK2B, DYNC1I2, SPINK1, RARA, CYB5R4, RASGEF1C, OR6C2, DDX3X, PAQR3, TRNT1, SDCBP, FGF21, TUBA3C, ZBTB7B, PTGER4, GPR179, ZC3H12A, SPAG9, KIF18A, TRIM39, TRPM2, DHFR, LCE3B, SEMA4D, SF3B4, DCAF7, HAVCR1, LRP8, SLC6A15, RTCB, MYL6, SIRT6, KIRREL2, KDM1A, STAC3, ITGA8, GUF1, TAGLN, PPP2CB, ULK2, IL4, HLA-G, KIF2A, IRF8, FYN, GSPT1, GHRL, SLC1A7, HLA-DRB3, NR3C2, SLA2, RIGI, DEDD2, GAB1, GRIN2D, GRM5, MARK2, GPX4, EGF, SLC10A6, NOG, CYP2D7, MLYCD, MARK4, HTR5A, MET, NTSR1, EFEMP1, ENO1, RMI1, NCOA4, GTF2E2, MEOX2, GKAP1, NSL1, WDTC1, EFNB3, GIPR, MAGEA1, HYAL3, MMP2, PACS1, FLNC, FUT6, DCLK1, PPARG, IFRD1, RPS3, CRYBA1, MCM6, TESPA1, PDE4A, PKD2, MCOLN2, FAM8A1, TTC8, CNOT3, ITGA3, HSD17B2, TACR2, EPHB2, ITGB2, ING5, GRHL2, NUDT16, SIRT2, GLI3, DMRTA2, FOXO4, PWP1, KLHL41, IL3, EBF1, DAZ3, RFC5, PPP1R12B, PLXNB1, DKKL1, GLRB, KAT2A, SMAD3, PCBP2, GRM1, RAB40C, SLC71A1, PDE4C, SMARCE1, TRIM43B, SRPK1, TIMM13, NBAS, LYL1, RASGRF1, KCNJ12, TFCP2, MYO1E, IFNA6, PCSK5, INPP5D, MAD1L1, SCIMP, GAPDHS, TRPC3, SLC49A4, PLRG1, FBXW8, OPRL1, HMGA2, NR1H4, CREG1, GFRA4, LCN2, NOTCH1, SLC4A8, GJA1, RALA, SNRNP200, FGFR4, SYT10, NIPAL4, CKB, IL1RN, WASHC5, IL9, ITGB1, IL12RB1, GATA4, URAD, METTL14, PCCA, GCG, CSNK1G3, PTPN1, MTOR, SHISA8, RAC2, NOX1, LTA, SLC4A9, TMEM163, PLA2G4A, ROCK1, TAF1, ZFYVE28, MYO1B, PDK1, METTL4, SPRY2, MAPK8IP3, TLR2, KRT77, KIAA0753, SHTN1, VAMP8, SERPINF1, REST, SCP2, TRIAP1, RNF207, PCSK1, RNF220, PLCG1, INPP5F, KHDC3L, THEM5, FRMD5, RSAD2, TMSB15B, TGFBR2, IL13, TGFBR1, MTHFR, FBXW7, PTK2, MAP4K2, RAB1A, SOX11, EDNRB, ITGAX, TNIP3, DUSP5, NCAPH2, EID1, H3-3B, FOXRED1, LAMP1, SMARCAD1, DNAJC11, RGS4, S100A9, SLIT2, CYBA, DKK2, VEGFC, IMPDH2, HRG, NDRG4, P2RY2, SLAIN2, ELL, TRMT5, VSNL1, CRB2, TCHP, HEPH, PIK3R1, DRD4, DDR2, CNTN1, SREBF1, ST14, CYC1, NPAT, THAP7, SYT7, HCN1, FGB, GPER1, MOCS3, CIAO2A, VAC14, NUMB, OPRK1, LRRTM3, RAB23, H2BC11, RGCC, CRH, VIL1, MT-ATP6, POLD3, OR13C2, SERPINA9, LYST, PIK3CB, GATA6, TCAP, KLHL25, CDADC1, MYOT, MINK1, STK32B, RBM46, STAT6, KRT83, HAUS4, TRIM10, SLC27A3, GUCY2D, IRX1, FAF1, RAB3A, TTK, KANK2, EXOSC7, UNC13D, TP53, PKHD1, THBS1, P2RX7, OR6S1, NOTO, RHAG, FADS1, RFPL1, MSI1, RNASE10, S100A12, SLC32A1, GRB10, RASGRP1, DNAAF11, VSIG4, MYO1C, PTPRC, SOX17, FNBP1L, CUL3, MAP3K11, NFE2, PGRMC2, SEMA3C, TRIM26, IFT52, PBX2, HMGB1, PUM1, GHRHR, HRH4, KCNE2, FRZB, HMBOX1, TAX1BP3, IDE, PNLDC1, STAT1, SLC9A1, SLC34A3, HGS, EPHA4, USP45, HEMK2, PIP5K1C, MAP2K1, NEK2, KDM4A, SEZ6, FOXN1, DEF8, DDIAS, ITPKB, ETAA1, NRG3, IL1B, PEX14, HSPA1B, HCAR1, NR4A1, PGR, MRPL40, PIAS3, CTNNB1, USP13, WNT10B, GFY, DHRS7B, CORO7, WASF2, IL38, EMB, NR3C1, OR12D2, DUSP22, PAPSS2, WLS, HDAC1, DEPDC5, SSTR5, SPDYA, NDUFV2, ITGB3, SLC9A5, TGFB1, INVS, MAX, GP5, DBI, LRFN2, NANOG, PKP2, PHKA1, GATA3, TBL1X, PRKD1, RRP7A, KCNH1, OR5K2, DHH, PGS1, KY, SRC, MSH3, SLC25A4, GRIA1, WFDC12, STK38, DLX5, GCM1, TRAF3, PHLDA3, SP100, SNAP29, MBTPS1, PTPN23, FCRL3
